Source: Rummagene, which extracts columns of genes from supplementary tables. Genes are given as human symbols even where the study used another organism, and not in the table's order.

Genes (65): ILF2, PNKP, LMNB1, C1D, HMGCS1, NR4A2, FUS, VIM, EIF4A1, YWHAZ, XRCC5, SRF, NBN, GOLPH3, HNRNPF, VCP, ILF3, RPA2, HSPH1, POU2F1, NFKBIB, EIF2B2, TUBB4B, RBBP7, WRN, SP1, TUBB6, NFKBIA, DSP, UBQLN1, HNRNPA1, RPSA, NPM3, DCLRE1C, POLL, FKBP4, HNRNPU, HSPA4, TUBB, NHEJ1, PRKDC, TP53, MDM2, H2AX, JUN, MYC, HSPA8, HNRNPC, YWHAQ, PLIN3, ATM, HSPA1A, RAD50, TRIM28, XRCC4, GTF2B, DHX9, HSP90AA1, NSFL1C, MYH9, XRCC6, POLR2A, PARP1, MRE11, TBP
Column: cells-09-01907.nxml--Gene_Name
Caption: 5 proteins have opposite effects on HIV-1 replication, depending on the life cycle stage (**Table 2**)  Effects of DNA-PKcs targets on HIV-1 replicationAKTATMDCLRE1C (Artemis)DHX9EIF4A1FUSH2AFX (H2AX)HNRNPA1HSP90AA1JUNMDM22. Negative regulation of Vif stability, removes its counteracting effect on the APOBEC3G restriction factor;3. Positive regulation of Tat activityMRE11MYC2. c-Myc and Sp1 contribute to proviral latency. Negative regulation of transcription from LTR promoterNBN (Nibrin)NFKBIA (IκBα)PARP12. LTR-dependent transcriptionPOU2F1 (Oct-1)RBBP7SP1TBPTP53 (p53)2. LTR-mediated transcription3. Cell survival during HIV-infectionTRIM28VIMWRNXRCC4XRCC5 (Ku80)2. Integration, post-integrational DNA repair (direct evidence)XRCC6 (Ku70)

Genes (19): TBP, MYC, ATM, RBBP7, VIM, DHX9, TRIM28, WRN, SP1, FUS, MDM2, MRE11, XRCC4, HNRNPA1, HSP90AA1, EIF4A1, JUN, PARP1, AKT1
Column: cells-09-01907.nxml--Gene_Name_Common_Protein_Name

Paper: PMC7464883
